Paper: PMC9718667
Gene lists read by software from the paper's tables and supplementary files (Rummagene). Names were converted to human gene symbols, whatever the organism studied; row order is not kept.

Column: 41380_2022_Article_1709.nxml--Gene_s
Caption: CanUD (rg=0.82; p = 1.14 x 10−47) and AUD (rg = 0.77; p = 6.**3**)  Genome-wide significant (p ≤ 5.00 × 10−08) Lead SNP associations in OUD-MTAG analysis (of 441 total GWS SNPs)TMX2-CTNND1NICN1FOXP2PDE4BSLC39A8NCAM1RABEPKRP11-254A17.1BARHL2PLCL2TMEM120ATMPRSS5GMEB1CTB-129P6.11FURINSEMA6DHS6ST3FTO
Genes (15): BARHL2 FOXP2 FTO FURIN GMEB1 HS6ST3 NCAM1 NICN1 PDE4B PLCL2 RABEPK SEMA6D SLC39A8 TMEM120A TMPRSS5

Column: 41380_2022_1709_MOESM3_ESM.xlsx-S14_OUD_MTAG_eQTL_Mapping-gene; 41380_2022_1709_MOESM3_ESM.xlsx-S14_OUD_MTAG_eQTL_Mapping-symbol
Caption: GWAS include data from Yale-Penn [3, 6, 7], PGC-SUD [6], and the Partners Biobank [**1**]  Supplemental Tables
Genes (51): AK4 AMT ARPC5L ATP5IF1 ATRIP BSN CCDC71 CLPTM1 CNTF DALRD3 DNAJC6 FURIN GAPVD1 GMEB1 GMPPB GOLGA1 GPX1 HS6ST3 HYAL3 ID4 INKA1 KLHDC8B MED19 MST1 MST1R NCKIPSD NICN1 OLFML2A OR5AK2 OR5B17 P4HTM PFKFB4 PHACTR4 POR PPP6C PRKAR2A QRICH1 RBM6 RNF123 SCAI SGIP1 SHISA5 SLC43A1 SMTNL1 STYXL1 TIMM10 TMA7 TREX1 USP4 WDR6 ZNF589

Column: 41380_2022_1709_MOESM3_ESM.xlsx-S15_OUD_MTAG_HI-C_Mapping-genes
Caption: GWAS include data from Yale-Penn [3, 6, 7], PGC-SUD [6], and the Partners Biobank [**1**]  Supplemental Tables
Genes (96): APEH APOC1 ATP5IF1 BSN C3orf62 CAMKV CAMP CCL24 CDC25A CDHR4 CELSR3 CIMIP7 CLASRP CNOT12 CNTF COL7A1 CTNND1 DAG1 DDIT4L DTX4 FAM111A FBXW12 FOXP2 GNAI2 GNAT1 GPX1 HIP1 HSPB1 HYAL1 ID4 IFI6 IFRD2 IHO1 IMPDH2 INKA1 IP6K1 IP6K2 IRX3 IRX5 IRX6 JAK1 KLHDC8B LAMB2 LSMEM2 MED18 MMP2 MON1A NCAM1 NCKIPSD NME6 OR5B21 OXGR1 P4HTM PATL1 PFKFB4 PHACTR4 PLXNB1 POR PPP1R3A PPP1R8 PPP6C PRKAR2A PSMB7 QARS1 QRICH1 RASSF1 RBM5 RBM6 RCC1 RHBDD2 SEMA3F SERPING1 SESN2 SLC25A20 SLC26A6 SMTNL1 SRRM3 TAF12 TIMM10 TMEM115 TMEM89 TOMM40 TRAIP TREX1 TRNAU1AP UBA7 UCN2 UQCRC1 USP19 USP4 WDR38 WDR6 YTHDF2 YWHAG ZDHHC5 ZNF589
